Source: Rummagene, which extracts columns of genes from supplementary tables. Genes are given as human symbols even where the study used another organism, and not in the table's order.

Genes (106): ABCB1 ACADM ADA ADAM17 AKR1A1 ALB APCS ARSA ATP12A BTK CA6 CASP1 CAT CCL5 CD209 CFB CHEK1 CHIT1 COMT CRAT CTSG CXCR1 CYP17A1 CYP1A2 CYP2C19 CYP2C9 CYP3A4 CYP51A1 DHFR DYRK1A ECE1 EGFR ELANE EPHA2 ERBB2 ESR1 F2 F3 FDFT1 FGF1 FGFR1 FGFR2 GALK1 GNPDA1 HDAC1 HDAC2 HPRT1 HRAS HSP90AA1 HSP90AB1 HSPA8 ICAM1 ICAM2 IDO1 IKBKB IKBKG IL2 IL6ST ITGAL ITGB2 ITK JAK3 LAP3 LCK LCN2 LGALS3 LTF MAPK10 MAPK14 MPI MPO NR3C1 PLG PNP PNPO PPARG PSAP PTPN22 PTPN6 PTPRC RAC2 RAN REN RNASE3 RORC SELE SELL SELP SHH SOD2 SQLE STAT1 STAT3 SYK TGM2 TLR4 TLR9 TNF TNK2 TP53 TPH1 TREH UGT2B7 VEGFA WAS ZAP70
Column: pathogens-12-01369.nxml--Genes
Caption: using three parameters: the degree, closeness and centrality between the nodes in the network (**Table 2**)  Topological parameters of the targeted proteinsTNFALBSTAT3EGFRVEGFATP53TLR4PTPRCIL2STAT1HRASICAM1HSP90AA1PPARGSYKCCL5ERBB2ESR1MAPK14MPOCATSELLLCKCASP1NR3C1ITGB2SELESELPBTKTLR9IKBKBHDAC1PLGHSP90AB1RENZAP70ABCB1RAC2ELANELGALS3CXCR1ITGALCYP3A4F2F3JAK3HSPA8PTPN6CTSGLCN2SOD2SHHADAM17PTPN22FGFR1CYP1A2HDAC2CD209FGF1IKBKGHPRT1FGFR2IDO1WASCYP2C9EPHA2CHEK1COMTATP12AITKDHFRCYP2C19ICAM2CYP17A1RNASE3MAPK10UGT2B7LTFCYP51A1RORCTGM2ADATNK2IL6STLAP3MPIPNPACADMCFBDYRK1AAPCSGALK1TPH1SQLERANFDFT1CRATTREHCHIT1ARSAECE1PSAPGNPDA1CA6PNPOAKR1A1

Paper: PMC10674288
